Paper: PMC12686117 (part 2 of 2)
Gene lists read by software from the paper's tables and supplementary files (Rummagene). Names were converted to human gene symbols, whatever the organism studied; row order is not kept.

Column: CPR-58-e70125-s001.xlsx-sheet1-Unnamed_16
Genes (51): ADAMTS3 AMER2 ANK2 AQP4 ARX ASCL1 ATP1A2 COLGALT2 CPE CSPG5 CTNND2 DCX DNER EDNRB ETV1 FABP7 FAM107A FAT3 FOXG1 GAD1 GAP43 GAS1 GPM6A GPM6B GRIA2 HS6ST2 IGDCC4 ITGB8 LHX2 LRRC3B LRRN1 MAP2 MEGF10 NRXN1 PAX6 PTN PTPRZ1 RFX4 SALL1 SEMA6D SLC10A4 SLC1A2 SLC1A3 SOX11 SOX2 SOX9 SP8 SPARCL1 ST6GALNAC5 TNC ZIC1

Column: CPR-58-e70125-s001.xlsx-sheet1-Unnamed_17
Genes (175): ABCG1 ACTRT3 ADH5 AFTPH ALX1 APLP1 ARHGDIB ARMC9 ARMCX2 ARRB2 ASCC3 ATP11C BBS9 BCAT1 BCKDHB BMPR1A BOD1 BUB1B C14orf119 CCDC90B CCL26 CCNA2 CCNB1 CCNG1 CCR1 CD53 CDC123 CDC25A CDH6 CENPE CENPH CENPI CHEK2 CMBL CPSF3 CTSH CTSS DACT1 DCUN1D5 DDX1 DEPDC1B DHX15 DIAPH3 DIMT1 DLGAP5 DNMT3B DPH3 DTD1 EIF2AK4 EIF2B3 ERCC2 FANCB FBXO22 FGF2 FST FYB1 FZD2 GBE1 GDF3 GIMAP1 GIMAP5 GIMAP6 GIMAP7 GIMAP8 GNL2 GPX8 H4C3 HAS2 HAT1 HAUS1 HAUS6 HDAC2 HDX HESX1 HLA-DMB HLA-DPA1 HLA-DQA1 HLA-DRB5 HMGA2 HTR7 IARS1 ICMT IGF2BP1 IL10RA INHBE IPO5 JUNB KIF11 KIF20A KIF23 KIF7 KMT2C LIN28B MCM10 MCM4 MCM6 MED20 MIS18A MLLT6 MMADHC MRPL3 MS4A7 MSH2 MSH6 MTHFD1L MTHFD2 MTREX MXI1 MYCN NDC80 NMNAT2 NPR3 NREP NUSAP1 ORC1 OSTC PAICS PDE4C PDHB PECAM1 PFAS PILRB PLAA PLRG1 POGLUT2 POLE2 PRIM1 PTPRC PUM3 RAB3B RAD1 RARS1 RARS2 RCSD1 RGCC RIOK2 ROR1 RPF2 RRAS2 RSAD2 RTRAF SAMM50 SAT1 SEC11A SIRAL1 SKP2 SLC24A1 SLC25A3 SMARCC2 SMIM20 SNRPD3 SNX8 SOHLH2 SPDL1 TARDBP TBC1D16 TBCE TET1 TEX10 TM2D2 TMEM273 TNFSF10 TRIM24 TRNT1 TRPC4 TSHZ2 UBE2K UBXN2A UGGT2 UTP6 XPOT XRCC5 XXYLT1 ZBTB20 ZKSCAN7

Column: CPR-58-e70125-s001.xlsx-sheet1-Unnamed_18
Genes (78): ASPM ATAD2 BIRC5 BUB1 BUB1B CCNA2 CCNB1 CCNB2 CDC20 CDC7 CDKN3 CENPA CENPF CENPU CEP55 CKS1B CKS2 DBF4 DLGAP5 DSCC1 ECT2 ESPL1 FBXO5 FEN1 FOXM1 GPSM2 GTPBP4 HMGB2 HMMR ISG20L2 KIF11 KIF14 KIF15 KIF20A KIF23 KIF2C KIF4A MAD2L1 MCAM MCM4 MCM6 MELK MIS18A MSH2 MTIF2 NCAPG NCAPH NEK2 NUSAP1 OIP5 PAICS PBK PCLAF PDSS1 PRC1 PTTG1 RACGAP1 RAD51 RAD51AP1 RCC1 RFC4 RRM2 SKP2 SMC2 SMC4 SNRPA1 SPDL1 STMN1 TALDO1 TBC1D31 TOP2A TPX2 TRIP13 TTC13 TTK UBE2C UCK2 ZWINT

Column: CPR-58-e70125-s001.xlsx-sheet1-Unnamed_19
Genes (78): AASS ACAA2 ALDH3B1 AMT AP1M2 ARFGEF1 ATP6V0E1 ATP6V1D BMPR1A CCNB1IP1 CDO1 CELF1 CLN5 CNTNAP2 COBL CRABP1 CRIM1 CRIPTO CRKL CTSV CXADR CYP26A1 DAPK1 DCP2 DNMT3B EPCAM FGFR2 FKBP1B FRAT2 GCH1 GLDC GPM6B H3-3A HEY2 HFE HSD17B4 IDO1 JARID2 KIF5C LCK LEFTY2 LIN28A LPP MAP7 MBD2 MRS2 MSH6 MYCN NANOG NUP210 OVOL2 PELI1 PHC1 PIPOX PODXL POU5F1 PPM1E PPP1R16B PRNP PSIP1 RAB25 RABGAP1L RND2 RNF44 RNMT RXYLT1 SALL2 SCNN1A SEMG1 SEPHS1 SMPDL3B SOX2 TERF1 TNNI3 TOX3 TRIM24 TXNRD1 UGT8

Column: CPR-58-e70125-s001.xlsx-sheet1-Unnamed_20
Genes (966): AASDH ABCB7 ABCF2 ABHD11 ABHD2 ABRACL ACADM ACAT2 ACO2 ACOT8 ACSL4 ACTMAP ACTR1A ACTR1B ADAR ADD3 ADO AHSA1 AJUBA AK3 AKIRIN1 AKIRIN2 ALCAM ALG9 ALKBH1 ALKBH7 AMIGO2 AMOTL1 ANGPT1 ANKMY2 ANKRD1 ANKRD49 ANO8 ANP32A ANP32B ANXA1 AP1G1 AP1S2 AP2A1 AP3B1 APEX2 APH1A APLP2 APOA2 APOB APOM AQP2 ARF3 ARF4 ARHGAP1 ARHGAP11A ARID1B ARID5B ARIH1 ARMC6 ARMCX1 ASAH1 ASB1 ASCC2 ASXL1 ATAD2 ATF4 ATG13 ATG4C ATP11C ATP5IF1 ATP5PB ATP6V1A AURKA AVL9 AXIN2 B2M B3GALT4 B4GALT6 BAG5 BAG6 BAMBI BCAT1 BCKDHA BCL9 BCL9L BCLAF1 BLCAP BMP2 BMP7 BNIP1 BRK1 BSCL2 BUB1B BUB3 BZW2 C12orf60 C1orf21 C1orf54 C20orf96 CA2 CA4 CAAP1 CABLES1 CACHD1 CACNA1A CACNA2D2 CALB1 CALD1 CALM2 CALR CAND1 CAPZA2 CARS2 CASP9 CAV1 CAVIN3 CBX3 CBX5 CCDC12 CCDC174 CCDC93 CCN1 CCN2 CCT6B CCT7 CDC123 CDC14B CDC16 CDC42EP4 CDC45 CDC7 CDH1 CDH2 CDK14 CDK16 CDK17 CDK6 CDS2 CDYL CEBPZ CELF2 CEP20 CEP95 CEPT1 CER1 CETN3 CFAP298 CFAP36 CFAP68 CFL1 CHCHD5 CHD2 CHST4 CIAO2A CIBAR1 CISD1 CITED2 CKS2 CLDN6 CLIC1 CLIC4 CLMP CLN3 CNBP CNMD CNN2 CNN3 CNOT8 CNTNAP3 COG7 COL12A1 COL4A5 COL4A6 COL7A1 COMMD3 COMMD7 COPE COTL1 COX6A1 CPT1A CRIPTO CRYZ CS CSNK1E CSTF1 CSTF3 CTSV CXADR CYB5B CYLD CYP1B1 CYP2R1 CYP2S1 DARS2 DCAF11 DCAF13 DCAKD DCLRE1C DCTN5 DCUN1D5 DCX DDA1 DDIAS DDX17 DDX18 DDX20 DDX23 DDX39A DDX41 DDX49 DDX5 DESI2 DHCR7 DHDDS DHRS3 DHX38 DIDO1 DKK1 DLGAP5 DMXL1 DNAAF9 DNAJB14 DNAJC16 DNAJC2 DNAJC8 DNAJC9 DNM2 DPAGT1 DPH6 DPM1 DPPA4 DPYSL2 DPYSL3 DRAM2 DSCC1 DTNA DTX2 DUSP12 DUSP6 DVL2 DYM E2F3 ECPAS EEF1E1 EEF2 EGLN3 EHBP1 EHD4 EIF2A EIF2AK3 EIF3D EIF3F EIF4B EIF4ENIF1 EIF4G2 EIPR1 ELL2 ELP6 EMC7 EMC9 ENPP2 ENSA ENTPD1 EOMES EPHA1 EPM2AIP1 EPS15L1 ERBB2 ERCC1 ERH ETNK1 EXD2 EXOC4 EXOSC5 EXOSC9 EXPH5 EXTL2 F11R FAM124A FAM131B FAM20C FANCA FANCF FANCL FARSA FAXDC2 FBLN1 FBXL14 FBXO31 FBXW11 FDPS FEM1A FEM1C FERMT1 FEZ1 FGF2 FGFR1 FGFR2 FHIT FKBP1B FOXJ2 FOXN3 FOXO1 FOXO3 FRAT2 FUS FXR1 FXYD5 FZD10 FZD2 FZD7 FZD8 GALK2 GANC GART GAS2L1 GATA6 GATAD1 GBF1 GDE1 GDF3 GGA1 GJA1 GLA GLG1 GLIPR2 GLUD1 GNA13 GNAI1 GNG10 GNG12 GNPTAB GOLGA4 GOLIM4 GORASP2 GPC4 GPC6 GPN1 GPR108 GRHL2 GRIPAP1 GRK3 GRPEL2 GSK3A GSPT2 GSTCD GSTT2 GTF2E1 GTF2H2 GTF3C4 GTPBP1 GTPBP3 GXYLT1 GYPC H2AC18 H2AC25 H2AJ H2AX H2AZ1 H2BC5 H4C3 HAPSTR1 HAS2 HBP1 HCFC1R1 HECTD2 HELLS HESX1 HEXIM2 HEY2 HHEX HIGD2A HLTF HMBOX1 HMG20A HMGN4 HNRNPA1 HNRNPA2B1 HNRNPH2 HNRNPUL1 HOXB5 HSD17B12 HSPA4 HSPA5 HSPBAP1 ICMT ID1 ID2 IDH3A IER5L IFI16 IFT27 IFT52 IGDCC4 IGF2BP3 IGFBP2 IGFBP3 IGFLR1 IL1RAPL1 ILF2 ILF3 INF2 ING1 ING4 INO80C INPP4A INTS12 IQCK IRX2 ISCU ISOC2 ITGB1 IWS1 JADE1 JARID2 JOSD1 JPT1 JUN JUP KANK1 KAT6A KATNB1 KATNBL1 KCNN2 KCTD15 KCTD2 KDELR3 KDM2A KDM3A KDR KHDRBS1 KHSRP KIAA1143 KIAA1217 KIF15 KIF26A KIF9 KLF5 KLF7 KLHL18 KLHL4 KLHL5 KNTC1 KPNA3 KRR1 KRT18 LAMA4 LARGE1 LARP7 LARS1 LCMT2 LEFTY1 LEFTY2 LEPROTL1 LHPP LIN37 LINGO1 LMCD1 LRAT LRFN3 LRIG3 LRP2 LRP3 LRRC49 LRRN1 LSM3 LSM5 LYPD1 MAN2C1 MAP1LC3B MAP3K11 MAP3K12 MAPDA MAPK14 MAPK8 MARVELD2 MAT2B MBOAT2 MCC MCTS1 MDH1 MED12 MED23 MED25 MEF2A METTL8 MICA MICB MINDY2 MKKS MKRN1 MLH1 MLLT10 MMP2 MMP9 MOB3B MOBP MORF4L1 MORF4L2 MOV10 MPDZ MPV17L2 MRAP2 MRE11 MRPL27 MRPL37 MSC MSH2 MSL3 MTFR2 MTM1 MTMR1 MUS81 MYEF2 MYO3A MZT2A NAA30 NAA38 NAALAD2 NADSYN1 NANOG NAP1L2 NBR1 NCAPD2 NCOR1 NDUFA13 NDUFAF7 NDUFB3 NDUFS2 NEBL NEDD4L NEMF NFAT5 NFE2L3 NFS1 NIF3L1 NIP7 NKTR NME7 NMT1 NMU NOC3L NODAL NOL6 NOLC1 NOP16 NPAS2 NSD3 NSMCE3 NSUN3 NT5C2 NUCKS1 NUDT5 NUP54 NUSAP1 NVL OAZ2 OBI1 OBSL1 ODF2L OGA OIP5 OLFML3 OR11H2 ORC1 ORC6 OSBPL1A OSGEP OSR1 OTUB1 OTUD7B OXA1L P4HA1 PALB2 PAPSS2 PARG PARP8 PBDC1 PBX1 PCBP1 PCLAF PCNA PCNX3 PDCL PDHB PDPN PEA15 PERP PEX1 PEX2 PGAP3 PHF23 PHF8 PHGDH PHTF2 PICALM PIGL PIH1D1 PIK3R2 PIM2 PIP4P1 PIPOX PITX2 PKIB PKIG PKMYT1 PLEKHA3 PLEKHG3 PLIN2 PLPP1 PMEL PNISR PNMA1 PODXL POLL POLR1A POLR3D POLR3G POU2F1 POU4F1 POU5F1 PPFIBP1 PPIL3 PPP1R16B PPP1R2 PPP2R1A PPP2R1B PPP2R3A PPP2R3C PPP2R5C PRCP PRDM14 PREPL PRNP PRORP PRPF19 PRPF31 PRPF38A PRPF39 PRR11 PRSS8 PSEN2 PSENEN PSMA1 PSMB1 PSMB4 PSMB5 PSMC2 PSMD14 PSMD9 PSME3IP1 PTCD3 PTN PTPN1 PTPN2 PWP1 R3HDM1 RAB15 RAB17 RAB25 RAB38 RAB3GAP2 RAB5A RAB5B RABL3 RAD23A RAD54B RAI1 RANBP10 RANGAP1 RAP1A RARB RASA1 RASGRF2 RASL11B RBBP4 RBFOX2 RBM14 RBM22 RBM39 RBM4 RBM7 RBP1 RBPMS RESF1 REST RETREG3 RFX1 RGS10 RIC8B RIF1 RIPK1 RNF121 RNF2 RNF24 RNF25 RNF31 ROMO1 ROR1 RPL17 RPL21 RPL32 RPLP1 RPP25 RPRD1A RPS13 RPS18 RPS26 RPS27A RPS3A RRN3 RRS1 RSPRY1 RSRC2 RUMY2 RUNX1T1 RYR3 S100A11 SALL1 SALL2 SALL3 SARAF SART3 SASH1 SAT2 SAV1 SC5D SCAF1 SCAF4 SCG5 SCGB3A2 SCNM1 SCNN1A SDC4 SEC22B SEC22C SEC24A SECISBP2 SELENOP SEMA3C SEMA4F SENP2 SERINC3 SERP1 SERPINA1 SERPINH1 SET SF3B1 SF3B5 SFI1 SFRP1 SFRP2 SFT2D3 SGK1 SGK3 SGMS1 SHLD2 SIN3B SKA2 SKIL SLAIN2 SLC1A1 SLC30A7 SLC36A4 SLC39A9 SLC40A1 SLC44A1 SLC49A4 SLC7A11 SLC7A5 SLX1B SMAD3 SMDT1 SMG5 SMIM3 SMIM7 SNRNP70 SNRPA SNRPE SNRPN SNUPN SNX1 SON SORBS1 SOX2 SP2 SPAG9 SPARC SPART SPIRE2 SPRED1 SPRY1 SRSF4 SS18L2 SSBP2 SSBP3 ST3GAL2 STAT3 STC1 STK11IP STK36 STRN STXBP2 SUFU SUGP2 SULF1 SUMO1 SUPT4H1 SUPT7L TAF12 TAF4B TAL1 TALDO1 TARBP2 TBC1D10B TBCC TBK1 TBL1X TBL1XR1 TBP TCAF1 TCEAL8 TCEANC2 TCERG1 TCF20 TCF7L1 TCF7L2 TDRP TERF1 TFB2M TFPT THAP1 THAP8 THBS2 TIA1 TIAL1 TIAM1 TIMP4 TLCD1 TLE2 TLE3 TMED10 TMEM108 TMEM109 TMEM123 TMEM135 TMEM160 TMEM170A TMEM205 TMEM208 TMEM245 TMEM259 TMEM43 TMEM59 TMEM60 TMEM63A TMEM87A TMSB10 TMT1A TNC TNFRSF12A TNPO1 TNRC6A TOMM40L TOP2A TPX2 TRAF7 TRIM16 TRIM22 TRIM24 TRIP10 TRIP4 TRPC4AP TSC22D1 TSC22D2 TSPAN6 TTC31 TTF1 TTF2 TUBG1 TXNDC5 TXNRD1 TYW3 UBALD1 UBALD2 UBAP2 UBC UBE2D3 UBE2S UBE2T UBE2W UBP1 UBQLN4 UBR5 UFD1 UFM1 UIMC1 UNC5D UQCR10 URM1 USP10 USP16 USP3 USP44 USP7 UTP14A UXS1 VAPB VCAN VCPKMT VIM VIPAS39 VLDLR VOPP1 VPS35 VPS52 VRK2 VRK3 VRTN VWA5A WARS1 WBP11 WBP1L WDCP WDHD1 WDR20 WDR36 WDR6 WDR62 WDR77 WDR81 WDTC1 WEE1 WWC3 XAB2 YAP1 YJU2 ZC2HC1A ZCCHC3 ZCRB1 ZEB2 ZFAND6 ZFP36L1 ZFP42 ZIC1 ZIC2 ZIC3 ZIK1 ZNF112 ZNF174 ZNF185 ZNF202 ZNF217 ZNF226 ZNF281 ZNF286A ZNF300 ZNF331 ZNF398 ZNF473 ZNF516 ZNF521 ZNF551 ZNF664 ZNF684 ZNF701 ZNF770 ZNRF2 ZSCAN10 ZSCAN32

Column: CPR-58-e70125-s001.xlsx-sheet1-Unnamed_21
Genes (277): AASDH ABTB2 ACD ADD3 ALKBH1 AMIGO2 ANKHD1 ANKRD1 ANO8 ARID1B ARMCX5 ARPC5 ATAD2 ATP6V1D AUH B3GALT4 BAG5 BAMBI BLCAP BMP7 BUB1B BUB3 CA2 CA4 CABLES1 CACNA2D2 CAPZA2 CAVIN3 CBY1 CCN2 CDC123 CDC14B CDC50A CDC7 CDH1 CDK14 CDK17 CDYL CHST5 CNTNAP3 COL12A1 COMMD3 COMMD7 CPT1A CRIPTO DBR1 DDX31 DHDDS DHRS3 DKK1 DNAJC9 DPH6 DPPA4 DPYSL2 DPYSL3 DTNA DUSP12 DUSP6 EIF2S1 ELAVL2 ENPP2 ENTPD1 EOMES EPHA1 EXOSC9 FBXW11 FEZ1 FGF2 FGFR1 FGFR2 FICD FOXO1 FRAT2 FUS FZD10 GADD45G GAP43 GAS1 GATA6 GJA1 GLDC GNG10 GNPTAB GPC3 GPS1 GRHL2 GRID2 GTF3C4 GTPBP1 GTPBP3 H2AJ HAS2 HESX1 HHEX HMG20A HMGB2 HOXB5 ICMT ID2 IER5L IFI16 IL1RAPL1 INF2 IRX2 JADE1 JARID2 JOSD1 JPT1 JUND JUP KANK1 KAT6A KATNBL1 KCNMB4 KCNN2 KDM3A KDR KIAA1143 KIF15 KIFBP KLF5 KLF7 KLHL4 KLHL5 LAMA4 LARGE1 LEFTY2 LHPP LINGO1 LRAT LRFN3 LRRN1 LSG1 MAGED2 MAN2C1 MAP3K3 MCC MED11 MED12 MEIS2 MKRN1 MLLT10 MMP2 MRPL13 MSC MTM1 MYEF2 NAA30 NAALAD2 NANOG NCBP1 NEBL NEFL NEFM NFE2L3 NPLOC4 NR2F2 NUCKS1 NUDT5 OBI1 OBSL1 OGA OLFML3 OR11H2 ORC1 OSR1 PAK1 PARD3 PARG PBDC1 PCLAF PDCL PHF8 PHGDH PIP5K1C PIPOX PLAA PLPP1 PNISR POLR3G POU5F1 PPP2R1B PPP2R3A PRDM14 PRKRIP1 PRPF31 PRPF38A PRPS1 PRR11 PSMA3 PTPN2 RAB5A RAD51C RAD54B RASGRF2 RBM22 RDH10 RESF1 REST RFNG RIC8B RIF1 RNF24 ROR1 RPL32 RPS18 RPS3A SALL1 SET SFRP1 SFRP2 SFXN1 SGMS1 SKA2 SKIL SLC44A1 SMG5 SMIM3 SNRPN SNX5 SORBS1 SOX17 SOX2 SPAG9 SPRED1 SRSF4 SSBP2 STAT3 STMN2 SULF1 SUPT7L TAF12 TAL1 TALDO1 TBL1XR1 TCF12 TCF20 TCF4 TCF7L1 TFPT TGIF2 THBS2 TJP3 TLE3 TMEM170A TNC TNRC6A TOP2A TRA2A TRIM22 TRIM24 TRIP4 TRPS1 TSC22D1 TSTD2 TXN2 UBE2D3 UBR5 UFM1 URM1 USP44 USP7 VPS52 WDFY3 WDR20 WDR36 WDR70 WEE1 YJU2 ZDHHC6 ZEB2 ZFP36L1 ZHX2 ZIC1 ZIC2 ZIC3 ZKSCAN5

Column: CPR-58-e70125-s001.xlsx-sheet1-Unnamed_22
Genes (716): AAMDC AASDH ABCB7 ABCF2 ABHD11 ABLIM1 ABTB2 ACIN1 ACO2 ACOT8 ACOX1 ACTMAP ACTR1A ADAR ADD3 ADGRL1 AGO2 AJUBA AK3 AKIRIN1 AKIRIN2 AKT1S1 ALCAM ALDH7A1 ALPL AMOTL1 ANKHD1 ANKRD1 ANO8 ANP32A ANP32B AP2A1 AP3B1 AP5M1 APEX1 APH1A APP AQP2 ARF3 ARF4 ARFGEF1 ARHGAP1 ARHGAP11A ARID1B ARID4B ARID5B ARIH1 ARL4D ARMC6 ARRDC3 ATAD2 ATF3 ATF4 ATP5PB AUH AVEN B3GALT4 B4GALT6 BAMBI BCAT1 BCKDHA BCL9 BCLAF1 BDH2 BMP2 BMP7 BTF3L4 BTG1 BUB1B BUB3 C12orf60 C14orf119 C1orf174 C1orf21 C1orf54 C20orf96 CA2 CA4 CABLES1 CACHD1 CACNA1A CACNA2D2 CALM2 CALR CAPRIN1 CAPZA2 CASP9 CAVIN3 CBX3 CBX5 CBY1 CCDC93 CCN1 CCN2 CCND1 CDC14B CDC42BPA CDC45 CDC7 CDH2 CDH3 CDK12 CDK14 CDK16 CDK17 CDK6 CDYL CEP41 CEP89 CEP95 CER1 CETN3 CFAP20 CFL1 CIAO2A CISD1 CLIC4 CLN3 CLP1 CNOT8 COA7 COL12A1 COMMD3 COMMD7 COPB1 COPS7A CPT1A CREB3L4 CRIM1 CRIPTO CSNK1E CTH CXCL5 CYB5R2 DARS2 DCAF11 DCAKD DDA1 DDX17 DDX21 DDX39A DDX5 DGLUCY DHDDS DHRS3 DHX38 DIAPH3 DIDO1 DKK1 DNAAF9 DNAJC16 DNAJC2 DNM2 DPAGT1 DPH6 DPP3 DPPA4 DPYSL2 DPYSL3 DSCC1 DTNA DUSP12 DUSP6 DVL2 E2F3 EAPP ECPAS EEF2 EGLN3 EGR3 EIF3F EIF4G2 ELAVL2 ELP6 EMC9 ENPP2 ENSA EOMES EPHA1 EPM2AIP1 ERBB2 ERRFI1 ETHE1 EXOC5 EXOSC5 EXOSC9 EXPH5 FAM124A FAM168A FAM76B FANCC FANCF FARSA FAXDC2 FBXL14 FBXL19 FBXO11 FBXO16 FBXW11 FEM1A FEZ1 FGF2 FGFR1 FGFR2 FICD FIP1L1 FOXJ2 FOXN3 FOXO1 FOXP1 FRAT2 FTL FUS FXYD5 FZD1 FZD10 FZD2 FZD3 FZD7 G3BP1 GADD45G GBF1 GDAP1 GET3 GGA1 GGPS1 GJA1 GNA13 GNAI1 GNG10 GNPTAB GPC6 GRHL2 GRID2 GRK3 GRK6 GSK3A GSK3B GSPT2 GTPBP3 GUCD1 GXYLT1 H2AC18 H2AC25 H2AJ H2AX H3-3B H4C3 HAS2 HBP1 HDAC2 HDAC9 HECTD2 HELLS HEPH HESX1 HEXIM2 HHEX HIF1AN HIKESHI HLTF HMBOX1 HMG20A HMOX1 HNRNPA1 HNRNPA2B1 HNRNPC HNRNPK HNRNPL HNRNPUL1 HSD17B12 HSP90AB1 HSP90B1 HSPA13 HUWE1 ICMT ID1 IDH3G IER5L IFI16 IGF2BP3 IGFBP2 IK ILF2 ILF3 ING4 INHBA INO80C IRX2 IWS1 JADE1 JARID2 JPT1 JUP KANK1 KAT6A KATNBL1 KCNMB4 KCNN2 KDM3A KDR KIAA0319L KIAA1143 KIF11 KIF15 KIF20B KIF26A KIF2C KIFBP KLF5 KLHL5 KNTC1 KPNA3 LAMA4 LAMTOR2 LARGE1 LARP7 LASP1 LEFTY1 LEFTY2 LHPP LINGO1 LOXL2 LRAT LRFN3 LRP2 LRRN1 LSG1 LSM3 LSM4 LYPD1 MAGED2 MAN2C1 MAP3K11 MAP3K12 MAPRE2 MAST1 MAT2B MCTS1 MDC1 MED12 MED17 MED25 MEX3C MINDY2 MKKS MLH1 MLLT10 MOBP MORF4L1 MORF4L2 MOSPD3 MPND MRPL15 MRPL43 MRPL47 MRPS11 MRPS18B MRPS23 MRPS27 MRPS31 MSC MSL3 MTF2 MTM1 MTSS1 MUS81 MYNN MYO9A NAA30 NAA38 NAALAD2 NANOG NBR1 NCBP1 NCDN NDUFA11 NDUFA2 NDUFB5 NDUFB8 NEBL NEDD4L NEMF NFE2L3 NIP7 NIT1 NKIRAS1 NKTR NME7 NMU NOC3L NOL6 NOTCH1 NSD3 NSUN3 NUCKS1 NUDT4 NUFIP2 NUP160 NUSAP1 OARD1 OAZ2 OBI1 OBSL1 ODF2L OGA OGT OIP5 OLFML3 ORC1 ORC6 OSBPL1A OSGEP OXA1L PAK1 PARG PAXBP1 PCBP1 PCF11 PCNX3 PCSK5 PDCL PDPN PER2 PGAP3 PGM2L1 PHAX PHF23 PHF8 PIF1 PIH1D1 PIK3R3 PIN4 PIP4P1 PIP5K1C PIPOX PITX2 PLEKHA3 PLEKHG3 PLIN2 PLPP1 PLPP5 PNISR PNMA1 POLDIP3 POLE3 POLR3E POLR3G POU2F1 POU5F1 PPM1B PPP1R10 PPP1R11 PPP1R15A PPP1R2 PPP2R1A PPP2R1B PPP2R3A PPP2R3C PPP2R5C PRCC PRDM14 PRDX1 PRKAR1A PRKRIP1 PRNP PRORP PRPF19 PRPF38A PRPSAP1 PRR11 PRSS8 PSEN2 PSMB1 PSMC2 PSMG2 PTN PTPN2 PTPN3 PUM1 PWP1 RAB15 RAB17 RAB25 RAB3GAP2 RAB4B RAB5A RAD23A RAD54B RANBP10 RASA1 RASGRF2 RASL11B RBBP9 RBM22 RBM23 RBM39 RBPMS RCOR3 RDH10 RDH11 RESF1 REST RETREG3 RFX1 RGS10 RIC8B RIF1 RIPK1 RMI1 RNF14 RNF24 RNF31 ROR1 RPL15 RPL30 RPL36A RPL7 RPL9 RPLP1 RPS18 RPS26 RPS29 RPS3A RRN3 RRS1 RSF1 RSRC2 RTN2 SALL1 SAP30 SASH1 SAT1 SAV1 SC5D SCAF1 SCAF4 SCG3 SCNM1 SCNN1A SDCCAG8 SDE2 SDHD SEMA6A SENP2 SERPINA1 SET SF3B5 SFPQ SFRP1 SFRP2 SFXN1 SGK3 SGMS1 SGTA SH3GL3 SINHCAF SKA2 SKIL SLC38A2 SLC39A1 SLC3A2 SLC44A1 SLC7A11 SLC7A5 SMAD3 SMG7 SMIM3 SNAPC1 SNAPC3 SNRPA SNRPD3 SNRPN SNX1 SORT1 SOX2 SP2 SPAG9 SPCS2 SPIRE1 SPRED1 SRSF4 SRSF7 SSBP3 SSR4 ST3GAL2 STAP2 STAT3 STC1 STXBP2 SUFU SUGP2 SULF1 SUSD6 TAF12 TAF15 TAL1 TALDO1 TARBP2 TBC1D10B TBC1D17 TBL1XR1 TBP TCAF1 TCF20 TCF7L1 TCF7L2 TDRP TEAD2 TGIF2 THBS2 THOP1 TIA1 TIAL1 TIMM8B TIMM9 TIMP4 TIPIN TJP3 TLE1 TLE2 TLE3 TMEM108 TMEM109 TMEM123 TMEM160 TMEM170A TMEM245 TMEM63A TMSB10 TNC TNFAIP2 TNRC6A TOP2A TPM3 TRA2A TRIM16 TRIM22 TRIM24 TRIR TRIT1 TRPC4AP TSC22D1 TSLIG3A TSTD2 TTF2 TUBB TUBG1 TXNDC12 TXNRD1 UBALD2 UBC UBE2C UBE2D3 UBE2T UBE2W UBP1 UBQLN4 UBR1 UBR5 UFD1 UFM1 UGT8 UIMC1 UQCR10 URM1 USO1 USP25 USP44 USP49 USP7 VASH2 VASP VAT1 VCAN VCPKMT VIM VPS35 VPS52 VRTN VWA5A WBP11 WDFY2 WDR36 WDR77 WDR81 XAB2 XRRA1 YJU2 ZC4H2 ZCCHC14 ZCCHC3 ZCRB1 ZEB2 ZFP36L1 ZFYVE19 ZIC1 ZIC2 ZIC3 ZIK1 ZNF140 ZNF217 ZNF281 ZNF286A ZNF300 ZNF331 ZNF335 ZNF428 ZNF516 ZNF646 ZNF664 ZNF668 ZNF677 ZNF701 ZNF770 ZSCAN2

Column: CPR-58-e70125-s001.xlsx-sheet1-Unnamed_23
Genes (469): AADACL2 ABCG8 ABTB1 ACADS ACBD3 ACSS1 ACTA1 ACTL6B ACTR1B ACTR6 ADA ADAM28 ADAM7 ADAMTS1 ADAMTSL1 ADIPOR1 AGPS AHCTF1 AIPL1 ALDH1L2 ALDH5A1 ALKBH8 ANGPT4 ANGPTL6 ANKRD1 ANKRD31 ANXA4 APC APLF APLP2 ARFIP2 ARHGAP40 ARID4B ARL4C ARL5C ASAP1 ASTN2 ATOH8 ATP1A3 BAIAP2L1 BCL6B BDP1 BEST1 BICRA BLM BPNT2 C22orf15 C2orf69 C6orf163 CA9 CAMP CAPN2 CASP2 CCDC184 CCDC33 CCDC60 CCDC74A CCDC74B CCL2 CCNK CCT7 CD34 CD59 CDC37L1 CDC42 CDH18 CDH19 CDH23 CDK12 CDX2 CENPA CENPQ CERCAM CFAP47 CGGBP1 CHCHD10 CHRDL1 CHRNE CHST1 CIMAP1C CLASP1 CLCN1 CLPP CLRN3 CLTA CLTB CNOT1 COL11A1 COL4A4 COPS2 COPS4 CORT COX6A2 COXFA4L2 CPSF3 CPT2 CRACR2B CREBL2 CRLF1 CSTB CTDP1 CTNNA3 CTNNBIP1 CTSE CYBA CYP11B2 CYP21A2 DARS1 DBX2 DCTN2 DDIT3 DEFB126 DENND10 DERL2 DFFA DLGAP1 DNAAF19 DNAH8 DNAI7 DNAJC10 DOC2A DRG2 E4F1 ECE2 ECHDC1 EDF1 EIF2B1 EIF2B2 EIF2B3 EIF2B4 EIF2S2 EMP3 EMX1 ENPP7 ENTPD1 EP300 ETF1 ETFDH EYA3 FAM114A1 FAM120B FAM174C FBXL6 FBXW2 FGL1 FIBIN FIG4 FOXJ3 FTL FTSJ1 FUBP1 FXYD3 FXYD7 GAB3 GABRP GAD2 GALNT18 GBE1 GBP2 GC GFER GJA8 GJB1 GK5 GLO1 GLRB GLUD1 GPANK1 GPR119 GPS1 GRK2 GSPT1 GSTP1 GSTT2 GTF2H3 GUCY1A1 GUSB GYPC GYS1 H1-10 H3C2 H4C12 H4C7 HADHA HCFC1 HDX HELZ HEMK1 HES6 HINT1 HIVEP3 HMCN2 HMOX2 HNRNPD HNRNPU HS3ST3B1 HSPB7 IBSP ICA1 IGFBP6 IL38 IMPG2 INAVA INCA1 INO80E ISL1 ITPKA ITSN2 KATNBL1 KCTD18 KDM4B KDM5C KEAP1 KIF19 KIF7 KIR3DL1 KIRREL2 KLC3 KLK5 KLRG1 KLRG2 KPNA5 KREMEN1 KRT39 KRTAP22-1 LARS1 LCE1E LDB2 LIF LMO1 LPAR2 LPAR5 LTA4H LUC7L3 LVRN LY6D MAGEB4 MAGEB5 MAGEH1 MAGT1 MALL MAP2K7 MAP3K1 MASP1 MBOAT1 MBTD1 MCRS1 MED12 MED13 MED13L MED14 MED17 MED19 MED24 MED28 METTL26 MMP15 MMP24 MOCS1 MR1 MRPL51 MRPL58 MS4A2 MS4A6E MVP MYBPC2 MYBPHL MYO6 NALCN NBEAL1 NBPF15 NCBP1 NDUFV1 NELL2 NEUROD2 NFKB1 NFRKB NHLRC1 NMUR2 NPEPL1 NRROS NRSN1 NT5DC1 NUDT8 NUP107 NXF1 ODF2 OLFM1 OMD OPN1SW OR1D2 OR2H1 OR5K4 OR7D4 OXA1L P2RX2 P2RY11 P2RY12 PARP3 PCDHA1 PCF11 PDE2A PDZD11 PHB1 PHB2 PIM2 PITX1 PITX3 PKLR PKP1 PLCL1 PLIN2 PLPP6 PLPPR2 PLS3 PNPO PODNL1 POLH POLR2E POU5F1 PPOX PPP1R15B PPP2R3A PRDM13 PRDM14 PRDM9 PRDX3 PRDX6 PRELP PRG3 PROP1 PRSS58 PSMD2 PSPH PSTPIP2 PXN PXYLP1 RAD17 RAD9B RALGDS RAP1GAP RASEF RBBP6 RBM10 RBM17 REXO1 RHOA RICTOR RIN1 RMDN2 RNF216 RNF40 RRAS RTL8A RUFY4 SAMD7 SBSPON SCGB1A1 SENP6 SERPINB10 SERPINB2 SERTAD2 SETD1B SF3A1 SF3A3 SFPQ SFXN3 SH3BP4 SIRAL1 SLC16A3 SLC17A9 SLC25A23 SLC25A42 SLC2A12 SLC2A9 SLC46A3 SLC52A1 SMPD1 SMU1 SNAP23 SOAT2 SON SOX14 SPEM2 SPI1 SPINK7 SRRM4 SRRT SRSF3 STK10 STK4 SUB1 SUV39H2 SVIL SYF2 SYNCRIP SYTL4 TAAR5 TADA2B TAF12 TAF2 TAF7 TAFA1 TALDO1 TAS2R45 TAX1BP1 TBC1D10A TCEAL1 TCL1A TCP1 TFDP2 TFPT TIFA TIGD3 TMED3 TMEM14B TMEM14C TMEM204 TMEM94 TOB2 TPD52L1 TPM1 TPR TRAIP TRAM2 TRPA1 TSPAN4 TTC23L TTC39B TTC4 UBE2V1 UBR5 UBXN8 UFSP1 ULK2 UPP2 VARS1 VWF WAC WBP1L WBP2 WDR53 WDR5B WDR82 XRCC1 YAP1 YIPF7 YJU2B YY1 ZC3H18 ZDHHC15 ZDHHC20 ZFP36 ZFP64 ZIC4 ZNF136 ZNF138 ZNF197 ZNF35 ZNF354A ZNF43 ZNF513 ZNF546 ZNF711 ZNF786 ZNHIT3 ZSCAN10 ZSCAN32 ZSWIM9

Column: CPR-58-e70125-s001.xlsx-sheet1-Unnamed_24
Genes (135): ACVR1 ACVR1B ACVR1C ACVR2A ACVR2B AKT1 AKT2 AKT3 APC AXIN1 AXIN2 BMI1 BMP2 BMP4 BMPR1A BMPR1B BMPR2 CTNNB1 DLX5 DUSP9 DVL1 DVL2 DVL3 ESRRB ESX1 FGF2 FGFR1 FGFR2 FGFR3 FGFR4 FZD1 FZD10 FZD2 FZD3 FZD4 FZD5 FZD6 FZD7 FZD8 FZD9 GRB2 GSK3B HAND1 HESX1 HNF1A HRAS ID1 ID2 ID3 ID4 IGF1 IGF1R IL6ST INHBA INHBB INHBC INHBE ISL1 JAK1 JAK2 JAK3 JARID2 KAT6A KLF4 KRAS LHX5 LIF LIFR MAP2K1 MAP2K2 MAPK1 MAPK11 MAPK12 MAPK13 MAPK14 MAPK3 MEIS1 MYC MYF5 NANOG NEUROG1 NODAL NRAS ONECUT1 OTX1 PAX6 PCGF1 PCGF2 PCGF3 PCGF5 PCGF6 PIK3CA PIK3CB PIK3CD PIK3CG PIK3R1 PIK3R2 PIK3R3 PIK3R5 POU5F1 POU5F1B RAF1 REST RIF1 SETDB1 SKIL SMAD1 SMAD2 SMAD3 SMAD4 SMAD5 SMAD9 SOX2 STAT3 TBX3 TCF3 WNT1 WNT10A WNT10B WNT11 WNT16 WNT2 WNT3 WNT4 WNT5A WNT5B WNT6 WNT7A WNT7B WNT8A WNT8B WNT9A WNT9B ZFHX3 ZIC3

Column: CPR-58-e70125-s001.xlsx-sheet1-Unnamed_25
Genes (28): CDX2 CRIPTO DKK1 EOMES EPAS1 EPHA1 FGF2 FOXD3 GATA6 GSC HHEX HIF3A KLF4 LIN28A NANOG NR5A1 NR6A1 PBX1 POU5F1 PRDM14 SALL4 SMAD2 SMAD4 SOX2 STAT3 TSC22D1 ZIC3 ZSCAN10

Column: CPR-58-e70125-s001.xlsx-sheet1-Unnamed_26
Genes (131): ACTL6A ACTL6B ARHGAP45 ARID1A ARID1B ATAD3B ATG7 BATF BCOR CCR1 CD34 CDC73 CDCA4 CDCP1 CDK2 CDKN1A CENPF CHD1 CHRDL1 CRTAC1 CTR9 CXCR4 CXXC5 DCSTAMP DGCR8 DLK1 DPF1 DPF3 EIF5A EIF5A2 EIF5AL1 ELAVL1 ELL3 EPCAM ERAS ERF EZH1 EZH2 FES FOXO4 GDF3 GNL3 GPM6A GSK3B HESX1 HMCES HMHB1 HMSD IL11 IL3 JARID2 KDR KIT KITLG KLF4 KMT2E KRT17 LEO1 LGR4 LGR5 LGR6 LIN28A MACF1 MELK METTL14 MGME1 MSI1 MSI2 MST1R MTF2 MYO1G NANOS2 NLK NR0B1 NR2C1 NR2C2 PADI4 PAF1 PCGF2 PDGFRA PHF10 PHF19 PIK3CA PIK3CD PIWIL2 POU5F1 PRDM14 PRMT7 PSCA PSIP1 PSMD11 PTPRQ PUM1 PUM2 RNF43 RTF1 RUNX2 SALL4 SKIC8 SMARCA2 SMARCA4 SMARCB1 SMARCC1 SMARCC2 SMARCD1 SMARCD3 SMARCE1 SNAI2 SOX2 SPRED1 SPRED2 SRRT STK3 STK4 TBX6 TCF7L2 TET1 TMEM18 TMSB4X TP63 TRIM71 TRNP1 USP36 USP44 WWP2 WWTR1 YLPM1 ZFP42 ZHX3 ZNF281 ZNRF3

Column: CPR-58-e70125-s001.xlsx-sheet1-Unnamed_27
Genes (292): AATF ACTA1 AIMP2 ANAPC1 ANP32A ANXA2 ANXA3 APEX1 APOE ARID3B ARL4A ARMC6 ATIC AURKA AURKB BAG6 BAK1 BCCIP BCL2 BIK BIRC5 BLM BRIX1 BUB1B BYSL CASP6 CASP9 CCNA2 CCNB1 CCNB2 CCND1 CCNE1 CDA CDC25C CDC45 CDC7 CDK7 CDT1 CEBPZ CENPE CHAF1A CHEK1 CHEK2 CKS1B CKS2 COIL COPS3 COPS6 CRIPTO CTBP2 CXADR DAXX DAZAP1 DCTPP1 DDX11 DHCR24 DHFR DIAPH1 DNMT3B DPPA2 DSCC1 ELAC2 EPPK1 ERBB3 ERCC5 EWSR1 EXO1 EXOSC3 EXOSC7 EXOSC8 EXOSC9 FBL FBP1 FEN1 FKBP3 FOXO4 FUBP1 FUS GADD45A GAR1 GDF9 GEMIN6 GEMIN7 GMNN GMPS GNL3 GOT2 GPRIN2 GRB7 GTF2H2 HAUS1 HDAC1 HDAC2 HMGA1 HMGB1 HMMR HNRNPAB HNRNPK HPRT1 HSP90AB1 HSPA14 HSPA2 HSPA8 HSPA9 HSPD1 HSPE1 HSPH1 ITGB3BP KAT7 KIT KPNA2 KPNB1 LCK LRIF1 LSM1 LSM3 LSM4 LSM5 LSM6 LSM7 LUC7L3 MATK MBD2 MCM10 MCM2 MCM3 MCM4 MCM5 MCM6 MNAT1 MRE11 MRM3 MRPS12 MSH2 MSH3 MSH6 MT1G MTHFD1 MUTYH MYB MYBBP1A MYBL2 MYC NACC1 NANOG NFKBIB NLE1 NME1 NME2 NOC2L NOLC1 NOP56 NOP58 NPM1 NPPB NTAQ1 NTHL1 NUCLEOLIN NUDT1 NUP153 NUP50 ORC1 ORC2 ORC6 OTX2 PA2G4 PAK1 PAK3 PARP1 PASK PBX1 PCNA PCYT1B PELP1 PFDN6 PFN1 PHB1 PHC1 PHF10 PHGDH PIAS2 PLPP2 PLSCR1 PMAIP1 PMF1 PNN POLD1 POLD2 POLG2 POLQ POLR1C POLR1D POP1 POP5 POP7 POU5F1 PPAN PPID PPM1B PRMT5 PRNP PSIP1 PSMA3 PSMA6 PSMD11 PSME3 PTMA PTPN6 PXN RAD51 RAD54L RAD9A RASL11B RBM14 RBPMS RCHY1 RECQL4 RFC2 RFC3 RFC4 RFC5 RMND5B RND1 RPA1 RPA2 RPA3 RPP40 RUVBL1 SALL4 SEPHS1 SET SIGLEC12 SIRT1 SLC19A1 SMARCC1 SMN1 SMNDC1 SNRPA SNRPB SNRPC SNRPD1 SNRPE SNRPF SNRPN SNURF SOCS1 SP1 SPAG5 SRSF1 SRSF2 SRSF3 SSB STIP1 STRBP STX3 STXBP2 STXBP3 SUMO1 SUPT3H SYNCRIP TARBP2 TCERG1 TCOF1 TDP2 TIMCC TK1 TMPO TMSB4Y TNFRSF8 TNNI3 TOE1 TP53 TPX2 TRAIP TRIM28 TRIP13 TUBA3C U2AF1 UNC119 UNG VAMP8 VASP WDR33 WDR77 WEE1 WRAP73 WRN XRCC5 ZFP42 ZNF165 ZNF281 ZNF593

Column: CPR-58-e70125-s004.xlsx-Sheet2-Table_S2_Gemcitabine_resistance_associated_hub_genes
Genes (25): ADAM9 ARPC1A ARPC1B ARPC3 BLVRB BTF3 C19orf33 CHCHD2 COX4I1 FIS1 FXYD5 IFITM3 MIF NQO1 PPIA S100A10 S100A11 S100A13 S100A16 S100A4 S100A6 S100P TAGLN2 TXN UQCR11

Column: CPR-58-e70125-s004.xlsx-Sheet2-Unnamed_1
Genes (26): ADAM9 ARPC1A ARPC1B ARPC3 BLVRB BTF3 C19orf33 COX4I1 FIS1 FXYD5 IFITM3 MIF NQO1 PPIA S100A10 S100A11 S100A13 S100A16 S100A2 S100A4 S100A6 S100P SERPINB1 TAGLN2 TXN UQCR11

Column: CPR-58-e70125-s004.xlsx-Sheet2-Unnamed_2
Genes (50): ANXA3 ANXA4 APP ARHGDIA BRI3 CA2 CAMK2N1 CD81 CDC42 CLU CMPK1 CTNNB1 CYSTM1 DEGS2 DPYSL2 EPN1 FAM3D GNAI2 GSTK1 HSD17B12 IL18 KCNE3 LMO4 LRPPRC MEIS2 MGAT4B MSLN NCK2 NPTN PIGR PLBD1 PPP1CB PPP2R1A RBM3 RHOA RNF103 RRAS SDC1 SEL1L3 SLC4A4 STK39 SUCLG2 THOC7 TKT TM4SF4 TMEM238 TPM1 TST UBE2M ZKSCAN1

Column: CPR-58-e70125-s004.xlsx-Sheet2-Unnamed_3
Genes (50): ABCC3 ALDH2 APLP2 ARPC1B BCL2L1 CAPN5 COL17A1 DST ERBB2 ERBB3 EZR GPRC5A HLA-A HLA-B HMGA1 IFITM2 ITGA3 ITGB1 ITGB4 KLK10 KLK7 KLK8 LASP1 LGALS4 LIPH LTBR LY75 MALL MYOF NHERF1 NPNT PCDH7 PDZK1IP1 PLS1 RNASET2 RNF213 S100A14 S100A16 SACK1H SFTA2 ST14 SYT13 TAOK3 TMC5 TMEM176A TMEM176B TMPRSS4 TMSB10 TSPAN1 USH1C
